Source: Rummagene, which extracts columns of genes from supplementary tables. Genes are given as human symbols even where the study used another organism, and not in the table's order.

Genes (8): SNAI2, BMI1, TMPRSS4, KRAS, SOX2, PROM1, GAPDH, AKT1
Column: mmc1.pdf-3-siTMPRSS4

Genes (6): TMPRSS4, SOX2, KRAS, SNAI2, GAPDH, AKT1
Column: mmc1.pdf-3-shTMPRSS4

Genes (7): AKT1, TWIST1, KRAS, SOX2, GAPDH, SNAI2, TMPRSS4
Column: mmc1.pdf-13-KRAS

Genes (6): GAPDH, TMPRSS4, TWIST1, SOX2, KRAS, SNAI2
Column: mmc1.pdf-13-KRAS_1

Paper: PMC13744301
